Paper: PMC8506028
Source: Rummagene, which extracts columns of genes from supplementary tables. Genes are given as human symbols even where the study used another organism, and not in the table's order.

Column: Table_2.xlsx-Detail-Molecules
Caption: was conducted to further evaluate potential signaling pathways, resulting in 136 pathways being identified (**Supplementary Table 2**)  Canonical Pathways  Click here for additional data file
Genes (715): MYC, AKR1B10, NADK2, GYG1, SOX4, CXCL8, HSD17B14, NOTCH1, NTRK3, RHEB, GART, COL6A3, BTC, RFX5, PTPRA, CDT1, SAE1, TSPAN6, CNOT7, CXADR, GLUL, TK1, IFIT1, NDP, PCNA, RAB1A, NCF2, FANCM, ORC1, ACVR1C, IL1A, F2RL1, IREB2, UCK2, WIPF1, CHRNA5, TIAM1, CASP1, RUNX1, ESD, LAMA1, UBTF, IGFBP6, RDH10, IQGAP3, GPD2, BTG2, SORD, MED14, GABARAPL1, CASP2, TUBA4A, CDC25C, ANKRA2, TOMM22, RRM2B, AUH, MAOA, RFC2, PARP2, MST1, MGLL, MED30, UPP1, SLC25A3, TNKS2, P2RY8, CRYAB, TP53BP1, VAV3, FST, PRPS2, HNRNPA1, CHEK1, CIAO2A, RBPJ, SLC11A2, HMMR, ITGAV, ADIPOR1, SLC2A3, DNMT3A, PKIA, HMGA2, RPLP0, PIK3CD, USP39, EXT1, LMNB1, SUV39H1, GNB2, CCNG1, USP1, HMOX1, ETS1, UBE2B, GDF15, IRAK2, MBOAT2, LEF1, KRT34, TIGAR, NT5E, GREM1, MICA, RHOB, SLC6A12, ABLIM1, RANBP1, CDK2, MTF1, CFL1, AURKA, CYBRD1, ATRX, TGFBR2, TNFRSF9, EIF1AX, IL36B, USP42, TAB3, SSX2IP, RPS2, CAMK2D, WNK1, RAD54L, PRKACB, KLF3, S1PR1, AMDHD1, APOBEC3A, FADS1, USP7, MCM7, CDKN3, TOP2A, PLPP3, TSEN2, BCL2L11, TPM1, POLA1, KLF4, KAT2B, IDE, FBXO5, USP3, GRIP1, UBE2S, RPS25, RNGTT, FABP5, MAP3K12, JARID2, GLRX, COL5A2, ADAM23, CDIPT, CSK, TNFRSF25, CTH, HMGB2, STAT2, HSPA4L, TNFRSF10D, NFIB, ANK1, E2F1, CHPF2, EIF4EBP2, ACVR2B, SLC16A3, LMNB2, USP13, SERPINA1, ANLN, PLK1, PDSS1, PTP4A1, PDXK, KRT80, IGFBP4, SAT1, IFITM3, CACNA2D3, RPL32, HSPA6, ASPH, CDC23, CD47, GSTA4, LYRM4, TAF15, PALM2AKAP2, TNKS, ABCC4, PLEKHG5, NMB, PIP4K2A, STX17, FLOT1, SEMA6D, SUV39H2, MXD1, TSC1, RARG, BBC3, ADAM19, ITGA10, GTF3A, TUBB, PTK2, ABHD2, AGO4, NDUFS2, CXCL1, TAF13, LIMS1, RPL37A, PRSS23, BMP2, BRIP1, GNG12, MCM6, EDEM1, SGMS2, UCP2, FAH, RALA, PRC1, ACOX2, TOB1, SMC3, LDHA, BRCA1, PLTP, PBX1, MYO5A, CTSF, RAB5C, SNRPN, HMBS, WASL, IL7R, GNAI1, RECK, PRKCH, AGTRAP, TIMM8B, NBN, BACE1, HMGB1, PLEKHA3, RIGI, RAD23B, MED13, UBR1, UNG, MMP1, NAPG, EGFR, C1R, MDM2, TPM3, MYD88, FTSJ1, BABAM2, E2F2, DYRK1B, TNFRSF10C, KRT222, PA2G4, DRAM1, KRT15, CDC6, PGM3, FBLIM1, SPTLC1, ARRB2, CHRNA9, RNF4, HPRT1, ASH2L, CCN2, OXCT1, CCNB1, PPP1R8, KPNA2, GNPNAT1, NDUFB5, ERCC6, COL4A2, RAC2, UCHL5, MCM8, NGF, PPP1CB, IP6K2, TASOR, KPNA5, PAPPA, SERBP1, CFL2, EXTL2, KIF11, EXO1, CTSS, SH3GLB1, ORC6, TUBG1, CSNK2A2, SMAD3, EZH2, HIP1, RGS2, L3HYPDH, KDELR3, PFKFB4, BAK1, AADAT, FKBP5, CKS1B, GK, TNFRSF21, PTEN, SMAD4, CDC25A, MICAL2, WARS2, FGF2, PIK3R1, CLEC7A, UAP1, CHI3L1, DVL3, CEBPD, COL15A1, CFH, ICMT, TDG, DR1, NDST1, DCN, PTPRU, TPM4, KPNA1, RSPO3, CHAC2, NKX3-1, ELAVL1, ARHGAP26, USP48, PODXL, GCH1, BARD1, ACSL3, PGM2, CCNE2, AKR1C3, STMN1, RAC1, C1S, TP53INP1, APP, EBF1, ADAM12, PHKB, POLA2, EIF2S2, TMEFF2, CD44, EFNA4, ACER3, KAT6B, VAPA, CLDN4, GATA6, CIT, HK2, SHC1, DLC1, TP53I3, NEK2, SLCO1B3, TOPBP1, CHST2, VAMP3, POLR2C, ABCC3, RPL39L, UBE2C, LRP6, BIRC5, CDKN1A, RRM1, F2RL2, ECHDC1, PNRC1, CD58, SHMT1, EPHB2, HSPA14, RAB8A, CSF3, TNPO1, CD40, CDC20, PPAT, MAX, BDKRB2, PRIM2, TMPRSS15, APOBEC3B, WNT5B, FZD3, NEDD4L, HK1, PRMT3, PARP1, NFATC2, MAVS, F11R, VANGL1, ACTG2, ATP2B1, AKT3, BCAT1, IL11, FGF1, DTYMK, HBEGF, CYCS, RIF1, PPM1B, GCLC, ABHD3, RHOA, SEPSECS, PKM, RAP1B, CCNA2, DHFR, KYNU, PTPN4, KDM5B, ITPR1, ADAMTS5, DDIT4, FANCG, FBXW7, DCTN4, SELENOT, LAMC1, TFDP1, NR2F2, TREM1, ADORA2B, PLPPR4, SMC2, AKAP12, HSPA4, NFIC, LAMA5, SOS1, RRM2, DIAPH3, DNAJC18, H2AX, PTPDC1, LAMC2, GATA2, ARHGEF25, PTPN13, MMP14, SMAD2, LCLAT1, MCM4, CDC7, NCOA3, FANCA, IGF2R, EFNA1, HS2ST1, KLF6, YWHAG, PDE4B, DSEL, ERBIN, PLS1, LRP1, CDK1, ACTA2, C5, THBS1, SQSTM1, THRA, ELK1, RAB5A, CREM, DNAJC9, PTGS2, LYN, SRD5A1, SH3RF1, SAV1, ATP6V1G2, MAGI3, KIF23, SLC1A4, PPARG, LAMB2, BORA, UCK1, CXCL3, WNT5A, TBC1D1, MAP3K7, ATP6V0E2, RAD51, EPS15, NRGN, PHKA1, DNAJB11, PPP2R2B, HIPK2, ROCK2, ACAD8, TTK, CCNF, PAK1, ACP5, ABCB10, TNFSF9, COL1A2, MAP4K4, IL1B, FLNB, RRAS2, PNPO, BLM, NOG, CERT1, SOD2, GPAT4, TPK1, IRAK4, FEN1, CEPT1, RASSF1, FANCD2, ATP2B4, PTGES, FGF5, AQP11, LBR, UGT8, SLC1A1, LPGAT1, RFC5, HERPUD1, RBL1, PCBP1, CTNND1, TAF5L, SPTLC3, DLD, DUT, PBRM1, PNP, ABCG2, FERMT2, MALT1, ITGA2, SEL1L, MCM5, ARSB, PIK3R3, TEAD4, DNMT1, BHMT2, DUSP10, CAV1, SLK, PAWR, RCAN2, MCM3, ATF5, APH1B, KPNB1, ENTPD7, PFKFB3, SLC2A14, RGS20, CDC45, ALDH2, TAPBP, PLK3, PADI1, PKMYT1, PAPOLA, CSF1R, WNT3, TAP2, WASF2, FANCB, EPHA5, E2F8, FOSL1, MITF, YAP1, CCN1, ITK, RPS20, NME4, USP31, MCU, SERPINE1, ACSL4, TFAP2C, AGPAT4, UBE2D2, RFC3, TYMS, TAF9B, DNAJC22, MSH2, NOLC1, AP1M2, DNAJC16, ABI2, VHL, HEXA, AKAP7, NEDD4, CXCL2, MSH3, MCM2, EXOC5, CTBP2, HOMER1, HMGN1, USP9X, OAS3, PPM1A, UBE2T, MAP3K14, H4C3, RAP1A, CFI, GEN1, PAFAH1B2, LAMTOR3, DBF4, NUDT1, RPS6KA5, STAT3, CHP1, PADI3, AQP9, GAB1, TRAF4, COL6A1, PNLIPRP3, NECTIN2, PTGR3, UBASH3B, TUBA1B, RCAN3, PLCE1, FAAP24, CBX3, PRIM1, SCARA3, SMC1A, CCL2, RFC4, SKP2, RAB9B, PTPRE, PLK4, ELF4, CALB1, CLSPN, AK1, MDC1, PLAT, CBX5, ESPL1, PGM2L1, ASS1, PTTG1, MDH2, SLC8A1, WWTR1, EPHX1, PLA2G4A, PPP3R1, IMPA1, BTRC, CAMKK2, VARS1, VCL, LIG1, CCNB2, SDHD, NDST2, ZFYVE9, GLS, TARS3, C3, HNRNPD, DCLRE1C, IGFBP1, TUBB4B, PRKCE, ATP6V1G1

Column: Table_1.xlsx-Different_Gene-Gene_Symbol
Caption: FDR<0.05, of which 658 were upregulated and 1,253 were downregulated (Figures 5A, B and **Supplementary Table 1**)  Differentially expressed genes  Click here for additional data file
Genes (1843): CEP78, MRGPRF, TIPIN, AHI1, SMC1A, PIP4K2A, EME1, UBE2S, C4orf46, ANP32E, IL36B, FOSL1, EID1, CCNT2, FAM187A, EDEM1, UCK2, RPL39L, RIPOR3, PTTG1, RAB9B, TMA16, PPARG, ACVR2B, PADI1, RUMY3, NATD1, MSH3, ALDH2, GNAI1, LIG1, CASP2, LRRC8C, FADS1, AP5B1, RFC3, NRGN, HSD17B14, NKX3-1, RPRD1A, CENPL, MCM10, LMNB1, PRKCE, CNPY4, PLS1, ZCCHC2, TIMELESS, TNFRSF9, TRIM6, SMAD2, LIN7B, STK40, NAA15, MAFB, C10orf90, PPAT, UBE2T, SPINK1, DLC1, AGPAT4, AMDHD1, TUBG1, AQP9, ABCC5, SLC41A2, TDRP, TMEM217, PPP1CB, PRPSAP2, CENPM, TMEM106C, PCDH9, FLRT3, EXTL2, NOLC1, F2RL2, ZER1, SPANXA1, TUBA4A, BEX4, SMC2, CLSPN, AKR1C3, ESYT1, VMA21, STON1, LMBR1L, MDH2, TEF, EBF1, HK2, RECK, SASS6, PDP2, CSK, PAQR4, MAOA, TOB1, TONSL, FAM174A, DIAPH3, CHML, NIF3L1, NKRF, SVIP, MMS22L, CTSF, ADORA2B, RNF217, SOBP, RIGI, ARID4A, ITPRID2, GATC, CHIC1, PLPBP, ADAM12, APH1B, CPAP, SLC39A11, SETBP1, NDUFS2, ATP5MK, KIF4A, ELOVL4, S1PR1, SERF2, FANCA, TAF15, MXI1, FIRRM, PRRX1, POFUT2, TMEM167B, SERBP1, CACNA2D3, AGTRAP, TRAIP, ORC6, PNLIPRP3, CCHCR1, KNSTRN, PHLPP2, PKM, DDIT4L, SHROOM2, HAUS4, H2BC21, PCLAF, AFP, BTC, SMAD3, RAP1B, ZNF33B, MYEF2, GK, SGMS2, CILK1, TRIM23, ODF2, FIGNL1, RAB3GAP2, ANKRD46, GCNT3, PREPL, BZW2, AUNIP, ASMTL, ZNF385A, SCYL2, THSD1, MIS18A, DNAJB11, THRA, SLC6A8, KIF22, HKDC1, CDC25C, UBXN2B, FERMT1, MRPS15, SCML1, PTPN4, RESF1, ARB2A, CENPO, RLIM, SRSF3, HSPA14, BTRC, VCL, ZWINT, NCF2, TREX2, FERMT2, ECHDC1, ELAVL1, COMMD5, HAUS5, ING5, HOPX, NTRK3, TSGA10, PGM3, ITK, ABLIM1, PKIA, PIK3CD, YPEL2, JARID2, NME4, LGALS8, SEZ6L2, IQGAP3, MTF1, ELL3, NDE1, KCTD21, RPLP0, RAD23A, PAPPA, USP39, SLC26A6, NIM1K, IPO7, PAQR5, DYNLL2, ATAD2, ACTA2, ABCC9, EZH2, GAREM1, SHROOM3, NGF, MCM2, C5, DMXL1, VAT1, WIPI2, NLRP1, CENPE, MASTL, CCPG1, DNAAF3, H2AC20, DSEL, VAMP1, KLHL15, CCDC150, TMEM71, HK1, CALM2, CADM1, GSPT2, FAM111A, UCP2, NMB, EFNA1, MLPH, PDLIM5, PLK4, JADE1, TNFRSF10C, VEZF1, LRRC58, ADARB1, GLMP, KDM5B, PAK1, GINS2, FBLIM1, TUBA1A, RAB5C, DTL, C5orf34, TMSB15A, SLC9A7, ABHD17C, PNMA2, HJURP, UBTD2, NCOR2, GPATCH2, ORC1, METRNL, LAMA5, GMPR, SPTLC3, NUDT1, LAMB2, CCN1, DOCK4, C1S, CD47, WASL, SPC25, TAGLN2, POPDC3, TIMM8B, HSPA4L, TMEM184C, UBE2B, PLPPR4, MXD3, KIF20B, BLID, EPHB2, CERT1, MBOAT2, GREM1, UBR1, MPP1, CARD8, CDCA5, SERTAD3, PCNX1, ARHGAP26, PCDH7, RTKN2, POLQ, LIN28B, DYRK1B, TARS3, DUT, NAP1L1, COL5A2, MALT1, SLC41A1, KIF13A, KCNE4, TP53I3, SLC44A1, SANBR, HAUS8, APOBEC3A, ASPM, BAK1, VSTM4, MCM6, ZNF521, RANBP3L, CENPQ, ITGBL1, VPS13B, RBPJ, NUDC, USP7, LAMA1, GLCCI1, LYRM4, PCBP1, NCAM1, TRDMT1, KIF24, ITGB3BP, CXCL1, ALG9, LIMS1, HNRNPA1, FGF1, NEDD4, UAP1, PIK3R1, RFC4, TCF19, FBXL13, DIP2B, N4BP2L2, GALNT11, MED14, TNFRSF10D, FUBP1, PGRMC2, PBRM1, LCP1, GPD2, FABP5, NSL1, ZNF84, CHI3L1, TMEM74, CEP15, LMNB2, PFKFB3, AKR1C1, RFC5, TP53BP1, CCNA2, SEMA6D, CIT, ATRN, DNMT3A, ANK1, DDX18, MNS1, BCAP29, AKAP12, ATP6V1G1, PRIM1, NUP37, GBP1, CETN3, PSIP1, CALM1, ADCK2, RNFT2, TAF5L, SMIM19, JHY, FBXO43, WDR76, CHAF1B, MELK, SLC26A11, BDKRB2, NEK3, MFSD8, SLC38A6, ZDHHC23, TBC1D1, RUMY4, AKR1B10, SPTLC1, FANCB, CDC50A, MXD1, RASSF1, PSD4, DR1, NAV2, TCEA1, GINS4, SLC30A6, GMNN, CENPA, RANBP1, SLC25A40, ILF3, NUP43, DHFR, SGO2, LNP1, PALM2AKAP2, ASPH, GSG1, TTC3, SLC4A4, NCAPD3, PAPOLA, MCM4, HSPA6, RPS2, TRIQK, BUB1, UCK1, PADI3, PAFAH1B2, RMI1, LYPLA1, BACE1, HHIPL2, MED28, SLAIN2, VNN2, USP1, BTG2, RIMKLB, TIAM1, UNG, PHF19, ST7, YPEL3, CIAPIN1, RAB8A, LYN, CA12, HMGB2, KANSL1L, NEIL3, SQSTM1, MCU, CNOT7, DNMT1, GABARAPL1, TRAPPC1, MCMBP, TEX261, MCM8, CXCL2, ARMC9, CPNE2, GATAD2A, NUP85, PPP2R2B, IDNK, GTSE1, COP1, MAP3K14, FMR1, ZNF226, EFEMP1, TRIP13, TRIM52, ZDHHC21, RGS20, AKT3, ERBIN, SNX29, ITGA10, LOC100653049, BTBD3, DCLRE1A, BCCIP, CEPT1, USP13, ATP13A2, KRTAP2-3, ADAM23, MAP3K12, AURKA, ZWILCH, PGM2L1, DCLRE1C, ATP13A3, FANCI, ADGRF1, OTUD6B, FANCD2, TSC1, ERCC6L, CD58, DCBLD2, VAV3, SLC16A14, CERS6, TPM1, ZFY, LRRC59, PIMREG, PAPLN, FCGRT, NFATC2, FOXM1, C6orf141, ZNF805, NDC1, ARHGAP19, DDX39A, SPANXD, CPD, CA13, BOP1, RIF1, BLCAP, KPNA2, CDIN1, CHAC2, DNAJC18, IL13RA2, PLK3, KRCC1, COL15A1, PTEN, ABT1, MAPK1IP1L, SIPA1L2, TM4SF19, MARCHF4, WIPF1, STIL, PTBP3, RHOB, PLA2G4A, ERCC6, DMKN, RBMX, BHMT2, GCC2, FHAD1, PIF1, RRP15, CREBRF, STMN1, C1orf94, CHPF2, PTPRE, RMI2, MAGI3, POP1, TAF9B, ARL6, PNPO, TRIAP1, DBF4, EXO1, PDSS1, SAMD12, STAMBPL1, CNN3, ACER3, RAB40B, UCHL5, ATAD5, STAC, NT5DC1, PMP22, OSBPL8, GDF15, CPEB2, LIN54, USP42, PHKB, GLIPR1, KPNA5, ACTG2, KPNB1, PPM1A, VAMP4, CDK1, THAP10, MID1, EXT1, ATXN7L3B, SAT1, NSD2, PRPS2, TK1, NXF3, PCGF5, TMEM255A, FBXL17, PLTP, LRRC8B, LY75-CD302, SNX16, SF3A3, MMD, EXOSC8, SRPX2, ARRDC3, DACT1, FANCG, SERPINE1, DMRT1, CD40, CABLES2, FAM111B, TRIM68, FBXW7, SMOC1, PHF21A, MITF, PLPP3, ST3GAL6, SMIM10, NFIB, L3HYPDH, TDG, CCNL2, NEMP2, AKAP7, METTL9, STX17, KIFC1, MKRN3, PLEKHA3, SGO1, RAB26, ATP6V1G2, GNPNAT1, RBM47, ZMYM6, SMC4, AMPD3, PPT2, ZFYVE9, CDC20, TASOR, MYO19, TAP2, LYRM1, YWHAG, ABCB10, ZSWIM7, NETO2, SYNE3, CFI, TEDC2, TUBA1B, CXCL3, CLIP4, ILF2, RBMXL1, TACC3, FAM107B, B3GALNT1, POLD2, SLC11A2, IGFBP6, ASS1, BYSL, SPOCD1, FEN1, ZNF432, COL4A2, PIGV, TUBB, IL1A, CALCOCO2, WNK3, TMOD2, ERI1, H2AX, NECTIN2, MCFD2, RGCC, IL11, THBS1, C18orf54, WNT3, DBF4B, SNURF, OGT, CCL2, SRI, BRWD3, SLC35D1, TBC1D20, ADAMTS5, HYPK, ZNF425, C9orf40, KRT34, ARHGEF39, F11R, CFL2, KIAA0232, TPM3, IDE, NEK2, TAF13, KHDRBS3, HMGA2, RFX5, PSMC3IP, CALML4, CASP1, ATP8A1, ENTPD7, CKAP2L, E2F8, AHNAK2, BRCA1, ACSL3, ZFYVE1, FKBP5, NEDD1, TLCD4, SHPK, SACK1D, EXOSC2, VHL, IER3IP1, MYO5A, PDLIM3, SLC43A3, KDELR3, ANAPC16, APOBEC3A_B, CSF3, SESN1, NAB2, UGCG, RBL1, RPS25, BMP2, GATA2, NAPG, SLC39A9, HBEGF, LRP11, NOG, SAPCD2, C1R, MIB1, NBEA, C8orf44-SGK3, CPED1, RHNO1, HS2ST1, NLGN1, CCBE1, ACVR1C, APPBP2, DCN, HMGN1, HINT2, KRT15, HIPK2, KDM7A, AADAT, BCOR, SLK, FCF1, NACC1, ASH2L, ACP5, TES, ZRANB1, ENPP1, DNAJC16, SAV1, TFDP1, IL1B, MST1, FBXO5, TOM1L1, PDPN, SGK3, TTK, SLF1, LCMT2, ABHD3, SUV39H1, NDC80, STC2, ASF1A, NIPA2, ITGA2, TNKS2, CFAP69, SELENOM, EVA1B, CIAO2A, MTBP, RBMS3, GCHFR, ZDHHC1, RFC2, CSNK2A2, TEAD4, CEP55, GREM2, SMC3, C3, TBC1D10A, RRAGD, ZFX, CD302, GNG12, DSCC1, AKR1B15, BSDC1, PRIM2, TPD52, DNAAF19, BOC, MRPS18B, DRAM1, DEPDC1B, HPRT1, USP31, CASTOR1, TTC7B, CREM, KIF23, TLCD1, DUSP10, COL6A3, TEDC1, MKI67, LRP6, STAT2, P2RY8, CARNMT1, SSX2IP, RAC2, TMEM218, QTMAN, ELF4, DPY19L3, MRPL24, EHD2, LIMA1, CAV1, RNASEH2A, SLC16A3, PPP1R8, LPGAT1, CD44, CLDN4, ARHGAP11B, FRAT2, SERPINA1, ZNF490, CENPF, RSPO3, PFKFB4, NHLH2, CENPN, SWT1, CDIPT, CDC6, MCAM, TMEM9B, FRAS1, LAMTOR3, SESN2, CPNE3, EGFR, CHM, GINS1, SPIN4, SKA1, SGTB, TNFAIP1, SCN2A, CTBS, THSD7A, CNTNAP1, WNK1, CNPY2, VAMP3, ZNF503, MAP1B, IMPA1, TENT4B, PCGF3, KNL1, GCLC, RAB3IP, STRADB, BCAT1, GALC, CCDC152, SPA17, GXYLT1, B3GALNT2, ERGIC2, CXCL8, TAPBP, CLCN5, C11orf96, HNRNPAB, CNRIP1, FAH, MARCHF9, CEP57, IFITM3, RUSF1, CSMD3, SPAG5, RAB5A, YAP1, DSTYK, PIH1D1, HEXA, ZMYM2, GET1, LETMD1, KIF18B, ARSK, LIN9, HELLS, DCK, DONSON, EMP2, NEDD4L, VANGL1, LMBRD1, PTGS2, STAT3, CDCA3, DLGAP5, KIAA1143, CCT6A, ADAMTS18, TMX4, PRSS23, OAS3, CENPK, GAB1, CEBPD, CSF1R, TPM4, RAD51AP1, MYPN, MOB4, EFNA4, CYTIP, DNAAF11, GRAMD2B, KYNU, PLCE1, PARP2, APP, AP4M1, RFX8, PROSER1, BMF, WNT5A, DAW1, IRAK4, UACA, PA2G4, CHRDL1, TMEM132A, CCNG2, FHIP2A, CENPH, PBX1, AQP11, KMT5B, TMT1B, CLIP2, HAUS1, USP9X, DENND11, LRRCC1, FDXACB1, SCARA3, FBXL2, SYNCRIP, RFWD3, SF3B3, PCDH17, PBXIP1, IREB2, DDIT4, VWA5A, PSRC1, DIPK2A, GPC6, FAM13A, SYT13, NET1, CDK2, IFIT1, DNAI3, MAX, ANKRA2, NUDCD2, TNFRSF21, PGAP1, CLGN, GALNT7, TMX2, SFR1, TBC1D31, NEU1, PODXL, GRIP1, MKRN1, SHC1, ZBTB1, ASF1B, CDT1, HAUS7, PITPNM3, SLC1A1, TAGLN, FAM43A, CYCS, TMTC1, PTPN13, RPL37A, NOTCH1, LOC728392, HMGB3, ACP7, HMMR, LBR, TPK1, MPP4, DEK, SLC25A3, GLS, FLOT1, RAB43, MRPL19, PGAP6, TMEM273, KIF26B, BCL2L11, VRK1, NCAPG2, RAD51, DERL1, COL1A2, KMT5A, TAB3, MPHOSPH6, IGF2R, PLAG1, SOS1, NCAPH, THBS3, ABCD3, SPANXA2, LOXL3, H4C3, NCOA3, FANCM, HBS1L, FBN1, PRR11, NR2C2AP, LCLAT1, FAM117A, DVL3, F2RL1, NRM, NFIC, PRG2, MMAA, CHEK1, TMEM234, CPA4, HIP1, BUB1B, UBTF, TMPRSS15, NRROS, TSPAN12, XRN1, RRAS2, MCM3, EIF1AX, CFH, PLAT, SLC1A4, CENPW, TNFRSF25, CBR3, KLF6, HMSD, KIF14, CADPS2, KRT80, CDC25A, CHAF1A, GPSM2, PLK1, UCN2, CDC45, FBXW8, GOLGA8A, CHTF8, NAA30, SOX4, MTFR2, PRRT3, CBLB, CKAP2, NCEH1, SYNRG, BLM, RAB27B, FGF2, QSER1, SLC35B4, C12orf76, NAGA, CCDC167, RACGAP1, MED30, UBE2C, DDIAS, IGFBP1, ABHD2, SEC62, MEST, KIFC2, DCTPP1, ACTR1A, ASNSD1, SEPSECS, KIF21B, PLEKHG5, PURG, TMEM86A, ADAT1, EPS15, POLE2, KIF11, CXADR, CPEB1, KLF3, KLHDC10, SLC6A6, ZNF367, STXBP5, C1orf21, OLFML2A, IL7R, SS18L2, ANKRD52, GCNT2, KLHL4, RAD54L, TESPA1, CEP85L, FST, PNP, KATNB1, PTK2, RHOA, ELK1, ICMT, ABI2, ISG20L2, OSCP1, ABTB1, H2AC18, NUSAP1, FKTN, PTPRA, GOLGA8B, NFASC, PM20D2, ACOX2, RUFY3, UBALD2, HOMER1, PIERCE1, TSEN2, TMEM100, AP1M2, SHMT1, CA11, SLC25A19, FAM91A1, FRMD4A, PITHD1, MDC1, TRPS1, FBL, TUBGCP3, TUBB4B, EFR3B, MARK3, LMAN1, ABCG2, DSG2, ARHGAP29, ARL6IP6, NEMP1, RAP1A, OIP5, TMPO, MED13, H2BC9, CENPI, CCDC50, POLA2, PNISR, PRELID3B, RNF175, MLLT1, TMEM233, PTPDC1, SLC2A12, SMAD4, CALB1, KPNA1, GPNMB, CDK2AP2, ANLN, FBXW11, CFHR1, PTGES, EML4, IFI44L, ORMDL1, TMEM150A, ANKRD12, RRAGB, ATP8B2, MANEA, CTNND1, UHRF1, CHST2, DIDO1, CASD1, TMEM41B, SLC16A6, MTF2, CKS1B, RPP30, NT5E, MGLL, ABRACL, SLCO4A1, OXCT1, SNX7, DTNBP1, ACD, DCTN4, RRM1, MFHAS1, SLC7A11, PTP4A1, DCUN1D4, TMEM109, ZNF175, CENPP, ZNF134, AGO4, RCBTB2, INCENP, TMEM243, TROAP, FBXO27, RDH10, IRGQ, RARG, LDHA, DISP2, DTYMK, UGT8, LRR1, DNAJC9, DPF3, CENPU, H2AC19, TRAF4, NIP7, ABHD4, GSTCD, TTF2, KLHL42, ESD, DLX2, STAM2, RGS2, CTTNBP2NL, SKA3, CLEC2B, CHP1, PCIF1, ESCO2, ATP6V0E2, CDKN3, TMEM97, NEGR1, C1QTNF2, KLHL28, CDCA2, SPATS2L, DDAH1, RPF2, CLN8, PIK3R3, FAR1, ETFRF1, PYURF, CMTM7, HEBP1, LONRF2, SLC22A15, STC1, ABCC4, HMGB1, KDM4A, CRYAB, MYO1D, CBX3, PDCD4, PRC1, AURKB, GEN1, PPM1B, PDZD11, CCNE2, ANXA8, LDLRAD3, WASF2, EID2B, CISD1, ATF5, HIGD1A, LRRN4CL, NDP, RGL1, MICA, POLD3, SPOCK3, EBAG9, PGPEP1, KNTC1, ARHGEF25, NCAPD2, CAMKK2, GINS3, TMEM134, LEF1, NUP214, CEP152, DLD, SPECC1, NXF1, FGF5, NMU, IGFBP4, PCNA, HSPA4, SEL1L, SDHD, SLC2A3, LHFPL6, KRTAP1-5, MXD4, ACAD8, INIP, PARP1, UBR7, PCMTD1, RAC1, GPRC5A, EIF4EBP2, MRPL23, HMGN5, SLC39A10, NISCH, ZNF215, CALCOCO1, LAMC2, RHEB, GPAT4, FBXO2, ZNF616, DDX3Y, CNOT6L, HASPIN, TSPYL2, NR2F2, VCAN, ETS1, BNC2, PAWR, BORA, PRKCH, CDCA7, TRIM14, FTSJ1, KRT222, RPS20, SRD5A1, ACSL4, NCAPH2, APLP1, SPTY2D1, HERPUD1, CDCA8, SIMC1, NINJ1, MDM2, TCEAL3, CCNG1, E2F1, SELENON, EOGT, QKI, MYC, PGM2, MARCHF6, CCNF, ATP2B4, WWTR1, OAS2, VEZT, PTGFRN, LAMC1, MIS12, TYMS, MAMLD1, FAM120A, NMT2, RUNX1, FJX1, CROT, RUMY1, MND1, UBASH3B, AP5M1, USP3, MMP1, TM2D2, CIP2A, POC1A, PLP2, SNN, AK1, TOP2A, MIEF2, WDR19, TGFBR2, KDM1B, DCAKD, TRMU, SLC26A4, LCORL, MIS18BP1, WARS2, EPHA5, RPS6KA5, CIMAP3, RCAN3, EPHX1, BARD1, ZNF564, TMEM64, CTH, FLNB, SERP1, TRIM22, GLUL, TSC22D4, EXOC5, TP53INP1, METAP2, IGDCC4, SPANXC, SRRD, APOBEC3B, SLC8A1, FAM234B, ZNF114, MIMS2, CCN2, LMCD1, CCNB1, KIF18A, SLCO1B3, HMBS, SLC6A12, FAM3C, SELENOT, CPNE8, KIF20A, NUF2, ZBTB38, ITGB1BP1, NIPAL2, DST, TCEANC2, MDK, MSH2, TUBGCP4, SOD2, TMEM181, ATP11C, ECT2, GTF3A, TENM3, MYBL1, IFRD2, LDAH, TPX2, FBXO4, RRM2B, RNF11, SMC6, NBN, SERTAD4, ATRX, SPC24, RDM1, SPATA18, GYG1, EPC1, ARSB, ARHGEF26, RPL32, TACC1, ESPL1, SLC26A2, GNB2, SH3RF1, EIF5A2, EIF2S2, H2BC5, SH3GLB1, FAR2, BIRC5, ATP2B1, ATOSA, ADAM19, TFAP2C, H2AC6, H2AZ2, RALA, MCM7, BMAL2, KIF15, SPRING1, CNTRL, NDUFB5, SPOPL, IRF2BP2, GPR84, MCM5, GATA6, COBLL1, RNF4, ARMC1, KLF2, SLFN11, ABITRAM, ARL14, RAB1A, CCNB2, VPS13A, HNRNPD, CAMK2D, MAVS, ANXA8L1, FOXP1, IER5L, UBE2D2, CTSS, SERTAD2, ARHGAP11A, HSPE1-MOB4, RIOX2, GART, SHCBP1, TIGAR, SSR1, SORD, MREG, PHKA1, CDC7, SUV39H2, SECISBP2L, KAT6B, MAD2L1, TSPAN6, IRAK2, CTBP2, FBXO32, FCMR, TBCEL, ITPR1, SETMAR, ITGAV, NCAPG, PDXK, FAABTP, MAP4K4, THUMPD3, ARMC8, TMOD1, USP48, BRIP1, C5orf24, CCNB1IP1, PDK3, DUS3L, MXRA8, VGLL3, CTDSPL, TRIM32, YEATS4, NALF1, MROH1, E2F2, RNGTT, VAPA, GPR19, ZNF235, SLC15A4, BBC3, ACTL6A, AKR1C2, NDST2, TMEM87B, CFL1, ZNF404, RAD23B, ENDOD1, KLHL24, MAP3K7CL, TM4SF1, NEURL1B, RSF1, MRPS14, PDE4B, SAAL1, NDUFAF4, RCAN2, VWCE, BABAM2, EFHD2, TOE1, TRAPPC4, TRIM13, PUS7L, FZD3, NHLRC3, PABIR2, FOXL1, CEP128, TNPO1, ISY1-RAB43, TMEFF2, CBX5, MIGA1, SCLT1, MCUB, LRRC34, CYBRD1, PRKACB, SLC2A14, COL6A1, ABCC3, HMOX1, GMFB, GLRX, POLA1, HYLS1, ROCK2, TCIM, AIMP1, PBK, WDHD1, RRM2, ARRB2, TOMM22, RUMY2, LXN, PKMYT1, WNT5B, TECPR2, HIRIP3, TSLIG3B, CLEC7A, MMP14, PCTP, SUSD1, PTGR3, ZDHHC2, RMND5A, CTNNAL1, NDST1, SAE1, HBP1, FANK1, MICAL2, EFCAB11, VARS1, TMEM35A, UTP15, TIMCC, PCMTD2, PCDHB7, VCPIP1, GSTA4, KCTD18, ISCA1, CFAP97, DEPDC1, UPP1, PHF20, CHRNA9, DSN1, EXOSC9, CITED1, HNRNPLL, CDC23, MCTP2, SOAT1, CNDP2, APOLD1, PEX13, HAUS2, LRP1, PRMT3, KIF2C, HEXIM1, ATP7B, PNRC1, AXL, TTC39C, FAAP24, KIF4B, POGK, KLF4, ARID3A, AUH, TOPBP1, ERI2, TREM1, SLC17A5, SLC25A33, SYNJ2BP, SEL1L3, IP6K2, NAV1, CDC37L1, PPP3R1, PIGY, HNRNPUL1, RNMT, GCH1, KAT2B, SRBD1, CCDC34, SNRPN, TPRG1L, SKP2, PTPRU, TOB2, CDKN1A, MAP2, UBR3, C21orf91, ADIPOR1, ESYT2, TNKS, ING4, NSMCE4A, SHQ1, DNAJC22, MGP, CHRNA5, PARPBP, CLIP3, MFSD6, EPS8L2, ZGRF1, FEM1B, CLDND1, CHD9, NADK2, TNFSF9, CEP68, MAP3K7, MYD88, PRSS35, POLR2C, HPSE
